Paper: PMC11251985
Gene lists read by software from the paper's tables and supplementary files (Rummagene). Names were converted to human gene symbols, whatever the organism studied; row order is not kept.

Column: 41556_2024_1446_MOESM14_ESM.xlsx-Ext_Data_Fig_1a-TP53
Genes (14): AHNAK, AHNAK2, AKAP9, DNAH11, DNAH2, DNAH5, HERC2, KMT2C, KMT2D, MUC16, PIK3CA, RYR2, SYNE1, USH2A

Column: 41556_2024_1446_MOESM17_ESM.xlsx-Ext_Data_Fig_4d-Unnamed_0
Genes (32): ASCL1, CEBPA, CEBPB, CREBBP, EBF1, ESR1, EZH2, FOSL2, JUN, JUNB, JUND, KLF15, KMT2B, MED1, MEIS1, MSX1, MYOD1, NEUROD2, NFATC1, NR3C1, NR6A1, PBX1, PPARG, RAD21, RNF2, RXRA, SMARCA4, SMC1A, SOX2, SPI1, SUZ12, YAP1
